Paper: PMC11082032
Gene lists read by software from the paper's tables and supplementary files (Rummagene). Names were converted to human gene symbols, whatever the organism studied; row order is not kept.

Column: 432_2024_Article_5756.nxml-Table_3-Gene
Genes (20): CCDC86, EMD, FBXL12, KANSL2, KNOP1, MAK16, MRPL16, MRTO4, NECAP2, NOB1, NOC4L, PLEKHM2, POLR1E, RBM15B, SCRIB, SLC35F5, TACO1, TSR1, WDR43, WDR77

Column: 432_2024_5756_MOESM8_ESM.xlsx-Supplementary_Table_7-Supplementary_Table_7_PPI_network_of_RRP8
Genes (194): A4GNT, ABCA12, ACTL8, ACTN2, ADCY8, ADH7, ADIPOQ, ADORA1, AFP, ALDH3A1, ALDH3B2, ALKAL2, ALOXE3, ARG1, ASB15, ASCL1, ATP12A, AVPR1A, B3GALT2, B4GALNT3, B4GALNT4, BCAS1, BCL11A, BMP7, C6, C9, CA9, CACNG4, CALB2, CALCA, CALCR, CCK, CCKBR, CCL25, CCR3, CDH17, CDX2, CFHR3, CFTR, CHGA, CHRM1, CHRNA4, CHST4, CIDEA, CLDN18, COL2A1, COL9A2, CPS1, CST1, CT45A1, CTH, CTXN1, CXCL1, CYP1A2, CYP24A1, CYP26B1, CYP2A13, CYP2A6, CYP2B6, CYP2C8, CYP2C9, DAW1, DCHS2, DDN, DLGAP2, DLL3, DLX1, DLX3, DMRT1, DRD5, EFNA5, EGF, ENTPD3, ESR1, EYA1, FAM81B, FBP1, FOXD1, FOXD3, FOXG1, FOXJ1, FRAS1, FZD2, G6PD, GABRA2, GADL1, GALNTL6, GAST, GCK, GCNT3, GGT6, GHRH, GIP, GJA3, GLP1R, GLS2, GOLGA7B, GPRIN2, GRIA2, GRID2, GRIN2A, GRM1, GRM5, HBD, HCN4, HMGA2, HMX2, HOXB13, HOXB7, HOXC10, HOXC11, HRG, HSD3B1, HTR3A, IAPP, IDO2, IGF2BP3, IL13, IL17F, IL4I1, ITGA3, ITGB6, ITGB8, KIRREL3, KLK4, KRT19, KRT2, LAMA1, LAMC2, LHFPL3, LIN28A, LPA, LRP2, LYPD1, MAFA, MEP1A, MMP1, MMP10, MMP3, MT-ATP8, MT-ND4L, MT-ND5, MT1G, MT1H, MUC1, MUC5AC, MYCN, NEFL, NEUROG3, NKX6-2, NLGN1, NPHS1, NPY1R, NRXN1, NTS, OTOG, PAK3, PAK5, PAX2, PCDH15, PCDHA3, PCK1, PITX1, PITX2, PKM, PLP1, POU2AF2, PRAME, PRKCG, PRL, PROM1, PRSS1, REN, RIDA, RIMS2, RND2, SCNN1G, SDS, SFRP5, SGPP2, SIX3, SLC1A5, SLC5A1, SLC6A14, SNAP25, SNAP91, SOX10, SRD5A2, SST, TKTL1, TREM1, TRPM6, WIF1, ZNF280A

Column: 432_2024_5756_MOESM8_ESM.xlsx-Supplementary_Table_7-Unnamed_1
Genes (201): ADORA2B, ALDH3A1, ALDH3B2, ALOXE3, ATP6V0A4, AVPR1B, B3GALT5, B4GALNT4, C9, CALCR, CCK, CCKBR, CCR3, CFTR, CHGA, CHGB, CHRM1, CHRNA7, CHST8, COL9A2, COMP, CRYAA, CST4, CT55, CTNND2, CXCL1, CXCL5, CYP24A1, CYP26B1, CYP2A13, CYP2A6, CYP2A7, CYP2B6, CYP2C8, CYP2C9, DLK1, DLX1, DLX2, DZIP1L, EPHA6, EPHB3, ESR1, FGF20, FREM1, GABRA4, GADL1, GAST, GCK, GCNT3, GHRH, GIP, GLP1R, GLS2, GPRIN2, GRIA2, GRID2, GRIN2A, GRM1, GRM3, GRM5, GSTA2, HBQ1, HES7, HSD3B1, HSPB3, HTR3A, HTR3E, IAPP, IDO2, IGF2BP3, IL13, IL17F, IL4I1, ITGB6, ITGB8, KLK4, KMO, KRT19, LAMA1, LAMC2, LHX8, LIN28A, LMOD2, LPA, LYPD6B, MMP1, MMP10, MMP12, MMP3, MNS1, MRC1, MT-ND4L, MT-ND5, MT-ND6, MT1H, MT1X, MUC1, MUC5AC, MUCL1, MYCN, MYH4, MYT1L, NAT2, NEFL, NEFM, NEUROG3, NKX2-5, NKX6-2, NLGN1, NOS1, NPHS1, NPHS2, NR0B1, NRG3, NRXN1, NTS, NXPH2, NXPH4, OLFM4, PAK3, PAK5, PAX2, PCDH15, PCDHA6, PCK1, PCSK1, PKIA, PKM, PLA2G2F, PLP1, POU2AF3, PPBP, PRAC2, PRKCG, PRL, PROM1, PRSS1, PSMA8, REN, RFX4, RFX6, ROBO2, RPSA, SAA1, SAGE1, SCNN1G, SCTR, SDS, SEMA3E, SH2D5, SI, SIX2, SIX3, SLC13A1, SLC1A5, SLC22A17, SLC6A19, SLC9A3, SNAP25, SNAP91, SOX10, SOX2, SP8, SPAG6, SPDEF, SPHK1, SPTSSB, SRD5A2, SST, SSTR3, SYT14, SYT16, SYT3, SYT8, SYT9, TAS1R3, TAT, TBX4, TCN1, TERT, TFAP2A, TFF2, TKTL1, TKTL2, TNNT1, TREML4, TRIM9, TRPV6, UCHL1, UCP1, UGT1A10, UGT1A8, UGT2B17, UPP2, USH1C, WIF1, WNK2, WNT7B, ZNF280A, ZNF280B, ZNF536
